Paper: PMC11460324 (part 2 of 3)
Source: Rummagene, which extracts columns of genes from supplementary tables. Genes are given as human symbols even where the study used another organism, and not in the table's order.

Column: pr4c00308_si_004.xlsx-Automated_8mio_90min-Unnamed_1
Genes (2108): AAGAB, AAK1, AAMP, AARS1, AARSD1, AASDH, ABCF1, ABCF2, ABCF3, ABHD14B, ABL2, ACAT2, ACBD3, ACIN1, ACLY, ACOT1, ACOT13, ACSF3, ACTN2, ACTN4, ACTR2, ACTR5, ADAMTS1, ADAR, ADD1, ADD2, ADD3, ADGRL2, ADH5, ADNP2, ADSL, ADSS2, AFDN, AFG3L2, AFTPH, AGGF1, AGO1, AGO2, AGTPBP1, AHCTF1, AHCY, AHNAK, AHNAK2, AIDA, AIF1L, AIMP1, AK6, AKAP1, AKAP11, AKAP12, AKAP13, AKAP9, AKIRIN2, AKT2, AKT3, ALDH1A2, ALDH3A2, ALG13, ALG2, ALKBH1, ALMS1, AMPD2, ANAPC1, ANAPC4, ANAPC5, ANGEL2, ANK2, ANK3, ANKHD1, ANKMY2, ANKRD17, ANKRD26, ANKRD27, ANKRD28, ANKRD52, ANKS1A, ANKZF1, AP1S1, AP2M1, APAF1, APBB1, APC, APEH, APPL2, ARAP1, ARB2A, ARCN1, ARF5, ARFGAP1, ARFGAP3, ARFGEF1, ARFGEF3, ARFIP1, ARG2, ARHGAP1, ARHGAP12, ARHGAP17, ARHGAP21, ARHGAP35, ARHGAP5, ARHGEF1, ARHGEF10, ARHGEF11, ARHGEF12, ARHGEF16, ARHGEF18, ARHGEF26, ARHGEF28, ARHGEF6, ARHGEF7, ARID1A, ARID1B, ARID2, ARID3B, ARID5B, ARIH2, ARL15, ARMC6, ARMCX5, ARNT, ARPIN, ARRB2, AS3MT, ASAP1, ASB6, ASCC3, ASNSD1, ASPM, ASPSCR1, ASXL2, ASXL3, ATE1, ATF7IP, ATG16L1, ATG2A, ATG2B, ATG3, ATG4C, ATIC, ATL2, ATM, ATP2B1, ATP5F1A, ATP6AP1, ATP6V1B2, ATP6V1C1, ATP7B, ATR, ATRIP, ATXN2L, ATXN7L2, AVEN, AVL9, BABAM1, BACH1, BAG1, BAG2, BAG3, BAG6, BAIAP2L1, BAP1, BCAP31, BCAS2, BCAS3, BCL11A, BCLAF1, BCORL1, BCR, BEND3, BICC1, BICD2, BICRA, BIRC6, BLM, BLTP3A, BLTP3B, BOD1L1, BPNT2, BPTF, BRAP, BRCA1, BRCA2, BRD4, BRD7, BRIP1, BROX, BRPF1, BRSK2, BSDC1, BTAF1, BTF3, BUB1, BUB1B, BUB3, BYSL, C10orf88, C1orf198, C1orf52, C2CD3, C2CD5, C9orf78, CAAP1, CABIN1, CACTIN, CACUL1, CAD, CALD1, CAMK1, CAMK1D, CAMK2D, CAMK2G, CAMK4, CAMSAP1, CAMSAP2, CAMSAP3, CANX, CAP1, CAPN2, CAPN7, CAPZA2, CAPZB, CARM1, CARMIL1, CASP3, CAST, CASZ1, CAT, CBL, CBR1, CBS, CCDC137, CCDC138, CCDC174, CCDC18, CCDC186, CCDC22, CCDC25, CCDC43, CCDC47, CCDC50, CCDC6, CCDC77, CCDC85C, CCDC88A, CCDC91, CCDC92, CCDC93, CCNH, CCNK, CCNL2, CCP110, CCT2, CCT3, CCT5, CCT6A, CCT8, CD2AP, CD2BP2, CDC123, CDC16, CDC23, CDC25C, CDC37, CDC42BPA, CDC45, CDC7, CDCA2, CDIPT, CDK1, CDK11B, CDK12, CDK13, CDK17, CDK5RAP2, CDK5RAP3, CDK6, CDK7, CDKN2AIP, CDR2, CDR2L, CDV3, CDYL, CELF2, CENPF, CENPH, CENPM, CEP104, CEP112, CEP131, CEP135, CEP152, CEP170, CEP170B, CEP192, CEP290, CEP350, CEP43, CEP44, CEP55, CEP63, CEP83, CEP97, CERT1, CFAP20, CFAP298, CFAP36, CFDP1, CHAF1A, CHAF1B, CHAMP1, CHCHD4, CHD4, CHD6, CHD7, CHD8, CHMP4B, CHMP5, CHMP7, CHUK, CIAO1, CIAPIN1, CIC, CIP2A, CIZ1, CKAP5, CLASP1, CLASP2, CLGN, CLINT1, CLIP1, CLMN, CLNS1A, CLSPN, CLUH, CMBL, CMTR1, CNN2, CNN3, CNOT1, CNOT11, CNOT12, CNOT4, CNOT7, CNOT8, CNTLN, CNTROB, COASY, COBL, COBLL1, COG7, COIL, COL14A1, COMMD8, COPB2, COPG2, COPS3, COPS4, COPS6, COPS7A, CORO1B, CORO1C, COX5B, CPAP, CPLX1, CPNE8, CPSF1, CPSF2, CPSF3, CPSF6, CPVL, CRACD, CRK, CRKL, CRNKL1, CRYBG3, CSDE1, CSPP1, CSTF2, CSTF2T, CTIF, CTPS1, CTR9, CTTN, CTTNBP2NL, CUEDC2, CUL4A, CUL4B, CUX1, CWC15, CWC27, CWF19L1, CYB5R4, CYBC1, CYLD, DAB2, DACH1, DBNL, DCAF1, DCAF11, DCAF5, DCAF6, DCLRE1A, DCP1A, DCP1B, DCP2, DCTN1, DCTN2, DCTN4, DDB1, DDHD2, DDT, DDX10, DDX19A, DDX20, DDX23, DDX31, DDX41, DDX46, DDX47, DDX49, DDX59, DENND4A, DENND4C, DENR, DERL2, DES, DGKH, DGKZ, DHFR, DHPS, DHX15, DHX29, DHX36, DHX38, DHX57, DHX8, DHX9, DIAPH3, DICER1, DIDO1, DIP2A, DIP2B, DIS3L, DKC1, DLG1, DLG5, DMWD, DMXL1, DMXL2, DNA2, DNAAF2, DNAJA1, DNAJA2, DNAJB1, DNAJB12, DNAJC13, DNAJC6, DNAJC8, DNAJC9, DNM1L, DNMBP, DNPEP, DOCK1, DOCK4, DOCK7, DOCK9, DOP1B, DOT1L, DPF1, DPF2, DPH5, DPP9, DPYSL2, DSC2, DSG2, DSP, DST, DTNA, DTWD2, DUS2, DVL2, DVL3, DYNC1I2, DYNC1LI1, DYNC1LI2, DYNC2H1, DYNC2I2, DYNC2LI1, DYNLL2, DYNLT1, EAPP, ECD, ECPAS, EDC4, EDRF1, EEA1, EED, EEF1B2, EEF1D, EEF2, EEF2K, EFHD1, EFHD2, EFR3A, EFR3B, EFTUD2, EGLN1, EHBP1, EHBP1L1, EHD4, EHMT1, EHMT2, EIF2AK4, EIF2B2, EIF2B3, EIF3B, EIF3C, EIF3G, EIF3H, EIF3I, EIF3J, EIF4A1, EIF4A2, EIF4B, EIF4E, EIF4EBP2, EIF4ENIF1, EIF4G1, EIF4G2, EIF4G3, EIF4H, EIF5, EIF5B, ELAC2, ELF2, ELP2, ELP4, ELP5, ELP6, EME1, EMSY, ENSA, ENTR1, EP300, EP400, EPB41L1, EPB41L2, EPB41L3, EPB41L5, EPHA2, EPRS1, EPS15, ERBIN, ERC1, ERCC4, ERCC5, ERCC6L, ERICH1, ESF1, ESS2, ESYT1, ETFDH, EVL, EXO1, EXOC2, EXOC3, EXOC4, EXOC5, EXOC6, EXOC8, EYA3, EYA4, EZR, FAHD2A, FAM107B, FAM114A2, FAM120B, FAM135A, FAM169A, FAM50A, FAM91A1, FANCA, FANCI, FARP2, FARSA, FASN, FAU, FBL, FBXO30, FBXO4, FBXO5, FCHO2, FDFT1, FERMT2, FH, FHOD1, FIGNL1, FIP1L1, FKBP11, FKBP15, FLNA, FLNB, FLNC, FLOT1, FLYWCH2, FNBP1, FNBP1L, FNBP4, FNTA, FTO, FUBP1, FUBP3, GAB1, GABARAPL2, GABPA, GAK, GANAB, GAPDH, GAPVD1, GARRE1, GATAD2B, GATD3, GBE1, GBF1, GCC2, GCFC2, GCLC, GDI1, GEMIN4, GEMIN5, GEN1, GFUS, GGA1, GGA2, GGA3, GIGYF2, GINS3, GINS4, GIT2, GKAP1, GLCE, GLE1, GLO1, GLT8D1, GLUD1, GMPS, GNAQ, GNL1, GNL2, GNL3, GNL3L, GNPDA1, GOLGA2, GOLGA3, GOLGA4, GOLGA5, GOLGB1, GOLM2, GON4L, GOPC, GPALPP1, GPATCH1, GPATCH11, GPATCH4, GPATCH8, GPHN, GPI, GPKOW, GPN1, GPN3, GPRIN1, GPS1, GPX4, GRAMD1A, GRB10, GRIP1, GRIPAP1, GRSF1, GSPT1, GTF2A1, GTF2E1, GTF2F1, GTF2I, GTF3C1, GTF3C3, GTF3C5, GTF3C6, GTPBP1, GYG1, H1-10, H1-4, HAT1, HAUS4, HAUS6, HAUS8, HBS1L, HCFC1, HCFC2, HDAC1, HDAC2, HDAC4, HDAC5, HDAC6, HDDC2, HDLBP, HEATR3, HEATR5B, HEATR6, HECTD1, HELB, HELLS, HERC4, HERC5, HEXIM1, HGS, HINT1, HIP1R, HIRA, HIRIP3, HIVEP1, HK2, HLTF, HM13, HMCES, HMGXB4, HMMR, HNRNPC, HNRNPDL, HNRNPF, HNRNPM, HNRNPR, HNRNPUL2, HOOK1, HPS3, HROB, HS1BP3, HSD17B10, HSP90AA1, HSPA14, HSPA4, HSPA4L, HSPA6, HSPA8, HSPH1, HTATSF1, HTT, HUWE1, HYPK, IARS2, IBTK, ICE1, ICE2, IDE, IDI1, IFIT5, IFT172, IFT27, IFT57, IFT74, IGBP1, IGF2BP3, IGF2R, IGHMBP2, IK, IKBKB, IKBKG, IMP4, INA, INF2, INPP5B, INPP5F, INPPL1, INTS1, INTS13, INTS14, INTS4, INTS9, IPMK, IPO11, IPO8, IQCB1, IQGAP1, IRAK1, IRF2BP1, IRF2BP2, IRS2, IRS4, ISOC1, ISYNA1, ITGA2, ITGB1, ITPK1, ITPR1, ITPRID2, ITSN1, JADE3, JAK1, JMJD1C, JMY, JPT1, KANK1, KANK2, KAT6A, KATNB1, KBTBD6, KBTBD7, KCTD9, KDM1A, KDM2B, KDM3A, KDM3B, KDM4A, KDSR, KEAP1, KHDC4, KHSRP, KIAA0586, KIAA0753, KIAA0930, KIAA1143, KIAA1191, KIAA1217, KIAA1671, KIDINS220, KIF11, KIF13A, KIF13B, KIF15, KIF16B, KIF1B, KIF20A, KIF20B, KIF2A, KIF3A, KIF3B, KIF4A, KIF5A, KIF5B, KIF5C, KIF7, KIN, KIZ, KLC1, KLC2, KLHL11, KMT2B, KMT2C, KMT2D, KNL1, KNOP1, KNTC1, KPNA3, KPNA5, KPNB1, KRI1, KRT18, KTI12, KTN1, L3MBTL2, LAMB1, LAMC1, LAMTOR1, LAP3, LARP1, LARP1B, LARP7, LARS1, LASP1, LATS1, LCMT2, LCP1, LDHB, LEMD3, LEO1, LGALS3BP, LIG1, LIG4, LIMA1, LIMCH1, LIMD1, LIMD2, LIN54, LIN9, LLGL1, LLPH, LMO7, LONP2, LRBA, LRCH1, LRCH2, LRCH3, LRRC41, LRRC42, LRRC8C, LRRFIP1, LSM12, LTA4H, LTN1, LUC7L, LUC7L2, LUC7L3, LUZP1, LYPLA2, LYPLAL1, LZIC, LZTFL1, LZTS2, MACF1, MACO1, MACROH2A1, MACROH2A2, MAD1L1, MAD2L2, MADD, MAGED1, MAGED2, MAGI1, MAGOH, MALT1, MAML1, MAOA, MAP1A, MAP1B, MAP2K3, MAP3K20, MAP3K4, MAP3K7, MAP4, MAP4K4, MAP4K5, MAP7D3, MAP9, MAPK1, MAPK12, MAPK9, MAPRE1, MAPRE2, MAPT, MARF1, MAST2, MASTL, MAT2A, MAZ, MB21D2, MBD3, MCM2, MCM3, MCM4, MCM5, MCM6, MCMBP, MDC1, MDN1, ME1, MED1, MED27, MEF2D, MELK, METAP2, METTL13, METTL2B, MFAP1, MFF, MFN1, MGA, MGME1, MIA3, MIB1, MICAL3, MID1, MIOS, MIS18A, MKRN2, MLF2, MLH1, MLXIP, MNAT1, MOB2, MOCS2, MON2, MORC4, MOV10, MPDZ, MPHOSPH9, MPP7, MPRIP, MRE11, MRPL11, MRPL15, MRPL17, MRPL18, MRPL2, MRPL27, MRPL30, MRPL39, MRPL42, MRPL54, MRPS28, MRPS31, MRPS5, MRTFB, MRTO4, MSH3, MSH6, MSL1, MSN, MSRB3, MSTO1, MT-CO2, MTA1, MTAP, MTCL2, MTHFD1, MTIF2, MTMR1, MTMR12, MTMR3, MTMR6, MTMR9, MTR, MTRF1, MTUS1, MYBL2, MYCBP2, MYH10, MYH9, MYO1B, MYO5A, MYO5C, MYO6, MYO9A, MYO9B, MYSM1, N4BP1, N4BP2, NAA10, NAA30, NAA50, NACC1, NAE1, NANP, NANS, NAP1L1, NAP1L4, NAPG, NASP, NAV1, NBAS, NBEA, NBEAL1, NBR1, NCAPD2, NCAPG2, NCAPH, NCBP3, NCK1, NCK2, NCOA2, NCOA3, NCOA6, NCOA7, NCOR1, NCOR2, NDC80, NDRG1, NDUFA9, NDUFAF4, NDUFS1, NECAP1, NECAP2, NEDD1, NEDD4, NEDD4L, NEFL, NEK1, NEK3, NEK4, NEK9, NELFA, NELFB, NELFCD, NELFE, NEMP1, NF1, NF2, NFAT5, NFIA, NFKB1, NFRKB, NHERF1, NHLRC2, NHP2, NIF3L1, NIN, NIPBL, NISCH, NKTR, NLE1, NME4, NME7, NMNAT1, NOA1, NOL10, NOL12, NOL6, NOL8, NOS1AP, NOTCH2, NPC1, NPLOC4, NPM3, NR2C1, NR2C2, NR2F1, NR2F2, NR3C1, NRBF2, NSA2, NSD1, NSMCE2, NSRP1, NT5C2, NT5DC1, NT5DC3, NUB1, NUCKS1, NUDC, NUDCD1, NUDCD3, NUDT12, NUDT19, NUDT21, NUDT5, NUFIP2, NUMA1, NUMBL, NUP107, NUP133, NUP160, NUP188, NUP214, NUP50, NUP85, NUP88, NVL, NXF1, OBI1, OBSL1, OCIAD1, OCLN, OCRL, ODF2L, ODR4, OFD1, OGA, OGDH, OGFR, OPTN, ORC2, ORC3, ORC5, OSBPL11, OSBPL6, OSBPL8, OSBPL9, OSER1, OTUD4, OTUD7B, OXR1, OXSR1, PAAF1, PABPC4, PACS1, PAF1, PAFAH1B1, PAFAH1B3, PAICS, PAIP1, PAK2, PAK4, PALB2, PALD1, PALM2AKAP2, PALS1, PANK4, PAPOLA, PAPSS1, PARD3, PARP1, PARP12, PASK, PATJ, PAWR, PAXBP1, PBK, PCBP2, PCGF5, PCGF6, PCM1, PCMTD2, PCNA, PCNP, PCNT, PCYT1A, PCYT2, PDAP1, PDCD2, PDCD4, PDCD5, PDCL, PDCL3, PDE4DIP, PDLIM1, PDLIM3, PDLIM5, PDXDC1, PDZD4, PDZD8, PEAK1, PES1, PEX1, PEX14, PEX19, PEX5, PFAS, PFDN2, PFDN5, PFDN6, PFKP, PGAM1, PGD, PGM1, PGM2L1, PGP, PHACTR4, PHAX, PHC2, PHC3, PHF10, PHF2, PHF23, PHF3, PHF6, PHF8, PHKA1, PHKA2, PHKB, PHLDB3, PHRF1, PI4KB, PIAS2, PIBF1, PIH1D1, PIK3AP1, PIK3C3, PIK3R2, PIKFYVE, PINX1, PIP4K2C, PITRM1, PKN2, PKN3, PLCE1, PLCG1, PLCH1, PLEKHA1, PLEKHA5, PLEKHF1, PLEKHG1, PLEKHG3, PLIN3, PLPBP, PLS1, PLS3, PML, PMM2, PMPCB, PMS1, PMS2, PNN, PNP, POFUT1, POGK, POGZ, POLA1, POLA2, POLDIP2, POLE, POLE2, POLH, POLK, POLR1A, POLR1B, POLR1C, POLR1D, POLR2C, POLR2H, POLR2L, POLR2M, POLR3B, POLR3C, POLR3E, POLR3F, POMGNT1, POMP, PPFIA1, PPFIBP1, PPIE, PPIH, PPIL1, PPIL4, PPM1F, PPME1, PPP1CA, PPP1CC, PPP1R10, PPP1R12A, PPP1R13B, PPP1R2, PPP1R7, PPP1R8, PPP1R9B, PPP2R3A, PPP2R5D, PPP3CA, PPP4R3A, PPP4R3B, PPP6R1, PPP6R3, PPWD1, PRCC, PRDM2, PRDX3, PRDX6, PREP, PREPL, PRIM2, PRKAA2, PRKAB1, PRKACA, PRKAR2A, PRKCB, PRKCSH, PRMT7, PRMT9, PRPF3, PRPF31, PRPF38A, PRPSAP2, PRR14L, PRRC2A, PRRC2B, PRRC2C, PRUNE1, PSAT1, PSD3, PSMA1, PSMA2, PSMA3, PSMA4, PSMA5, PSMA6, PSMA7, PSMB1, PSMB2, PSMB3, PSMB4, PSMB5, PSMB6, PSMB7, PSMC1, PSMC2, PSMC3, PSMC4, PSMC5, PSMC6, PSMD1, PSMD10, PSMD11, PSMD13, PSMD14, PSMD2, PSMD3, PSMD4, PSMD6, PSMD7, PSMD9, PSME3, PSME3IP1, PSME4, PSMF1, PSMG1, PSMG2, PSMG3, PTER, PTK7, PTPA, PTPN11, PTPN12, PTPN13, PTPN14, PTPRF, PUF60, PUS1, PUS7, PUS7L, PWP1, PXN, PYCR2, QKI, QRICH1, QSER1, R3HCC1, R3HCC1L, R3HDM1, RAB11FIP1, RAB13, RAB38, RAB3B, RAB3GAP2, RAB8B, RABEP1, RABGAP1, RABGAP1L, RABL6, RAD21, RAD51AP1, RAD51C, RAD54B, RADIL, RADX, RAF1, RAI1, RAI14, RALBP1, RALGPS2, RALY, RANBP1, RANBP2, RANBP3, RANGAP1, RAPGEF1, RAPGEF2, RAPGEF6, RAPH1, RARS1, RASAL2, RASSF2, RASSF8, RB1, RBBP4, RBBP5, RBBP7, RBM10, RBM12, RBM17, RBM19, RBM20, RBM26, RBM34, RBM39, RBM4, RBM41, RBM5, RBM6, RBMX, RBMX2, RC3H2, RCC1L, RCN2, RDX, RELCH, REPS1, RER1, RESF1, RETSAT, REV3L, REXO4, RFC3, RFX1, RFX5, RHOA, RIC8A, RIF1, RIMOC1, RIOK1, RIPK1, RIPK2, RLF, RMI1, RNASEH2B, RNASEL, RNF10, RNF113A, RNF14, RNF169, RNF20, RNF214, RNF40, RNF8, RNMT, RNPS1, ROCK1, ROR2, RPA1, RPA2, RPAP1, RPAP2, RPAP3, RPGR, RPGRIP1L, RPL12, RPL17, RPL26L1, RPL27A, RPL29, RPL30, RPL32, RPL5, RPL6, RPLP2, RPRD2, RPS19BP1, RPS20, RPS24, RPS6, RPS6KC1, RPSA, RRBP1, RREB1, RRM2B, RRP9, RSBN1L, RSF1, RSL24D1, RTF2, RTN1, RTN3, RTN4, RUFY1, RUFY2, RUFY3, RUVBL1, RUVBL2, SACK1H, SACS, SAE1, SAFB, SALL1, SALL2, SAMHD1, SAP130, SAP18, SAP30BP, SART1, SART3, SATB1, SBF1, SBNO1, SCAF1, SCAF4, SCAPER, SCFD2, SCIN, SCML2, SCP2, SCRIB, SCYL3, SDAD1, SDCBP, SDCCAG8, SDE2, SDF4, SEC16A, SEC22B, SEC23B, SECISBP2, SEL1L, SENP6, SERGEF, SETD2, SETMAR, SETX, SF3A1, SF3A2, SF3B1, SF3B2, SF3B3, SF3B4, SFPQ, SFSWAP, SH3BP5L, SH3D19, SH3GL1, SH3GLB2, SH3KBP1, SH3PXD2B, SH3RF1, SHB, SHC1, SHKBP1, SHMT1, SHPRH, SHTN1, SIN3A, SIN3B, SIPA1, SIPA1L1, SIPA1L2, SIRT1, SIRT2, SKA1, SKA3, SKI, SKIL, SKP1, SLAIN2, SLC12A2, SLC16A10, SLC1A3, SLC2A1, SLC35B2, SLC38A1, SLC39A14, SLC4A1AP, SLC4A7, SLC6A15, SLK, SLMAP, SLU7, SMARCA2, SMARCA4, SMARCA5, SMARCAD1, SMARCAL1, SMARCE1, SMC1A, SMC2, SMCR8, SMG7, SMG9, SMN1, SNAP23, SNAP29, SNAPC4, SNCA, SNCB, SND1, SNRNP40, SNRNP70, SNRPA, SNRPA1, SNRPB2, SNRPE, SNRPF, SNW1, SNX1, SNX17, SNX29, SNX3, SNX4, SNX5, SNX6, SOAT1, SON, SORBS1, SOWAHC, SP3, SPAG5, SPAG7, SPAG9, SPART, SPAST, SPC24, SPDL1, SPEN, SPICE1, SPOUT1, SPRTN, SPRYD7, SPTLC1, SQSTM1, SRCAP, SREK1, SREK1IP1, SRGAP1, SRGAP2, SRP54, SRP68, SRP9, SRPK1, SRPK2, SRPRA, SRR, SRRM1, SRSF1, SRSF10, SRSF11, SRSF2, SRSF3, SRSF4, SRSF5, SRSF7, SSB, SSH2, SSX2IP, STAM, STAM2, STAMBP, STARD9, STAT1, STAT3, STAU1, STEEP1, STK10, STK24, STK26, STK3, STK33, STK38, STK38L, STK4, STMN1, STRAP, STRIP1, STRN3, STRN4, STT3B, STX7, STXBP4, SUB1, SUFU, SUGP1, SUGP2, SUMO1, SUMO2, SUPT16H, SUPT20H, SUPT6H, SURF6, SV2A, SVIL, SWAP70, SYAP1, SYMPK, SYNCRIP, SYNJ1, SYNJ2, SYNRG, SZT2, TAB1, TACC1, TACC2, TACC3, TADA3, TAF1, TAF5, TAF6, TAF6L, TAF7, TANC1, TANGO6, TARBP1, TARDBP, TASOR, TASOR2, TBC1D15, TBC1D22B, TBC1D2B, TBC1D31, TBC1D5, TBC1D8, TBCB, TBCC, TBCE, TBCEL, TBK1, TBKBP1, TBL1XR1, TBL1Y, TCAF1, TCEAL4, TCERG1, TCHP, TCP1, TDP1, TDRD7, TDRKH, TEAD1, TET1, TEX10, TEX2, TEX9, TFCP2, TFDP1, TFIP11, TGS1, THAP4, THOC1, THOC2, THOC7, THRAP3, THUMPD3, TIAM1, TICRR, TIMELESS, TIPIN, TIPRL, TJP1, TJP2, TKT, TLE1, TLE3, TLN1, TLN2, TMEM165, TMF1, TMOD3, TMPO, TMX3, TNIK, TNIP1, TNRC6B, TNRC6C, TOP3A, TOPBP1, TOR1A, TOR1AIP2, TOX4, TP53, TP53BP1, TP53BP2, TPD52, TPD52L2, TPM1, TPM4, TPP2, TPR, TRA2A, TRABD, TRAF2, TRAF3, TRAFD1, TRAPPC10, TRAPPC8, TRDMT1, TRIM2, TRIM24, TRIM26, TRIM28, TRIM36, TRIM56, TRIM65, TRIM9, TRIO, TRIP11, TRIR, TRMT10C, TRMT112, TRMT13, TRMT2A, TRMT6, TRPS1, TSC1, TSC2, TSFM, TSHZ3, TSN, TSR1, TTC1, TTC12, TTC28, TTC33, TTC4, TTF1, TTF2, TTK, TUBA1C, TUBB6, TUBB8, TUBGCP5, TUFT1, TWF1, TXLNG, TXNDC9, TXNL1, TYMS, U2AF2, U2SURP, UBA2, UBA3, UBAP2, UBAP2L, UBE2E2, UBE2E3, UBE2M, UBE2O, UBE2Q1, UBE2S, UBE4A, UBE4B, UBFD1, UBIAD1, UBLCP1, UBN2, UBR2, UBR5, UCHL1, UCHL3, UCHL5, UFC1, UFD1, UGGT2, UHRF1, UIMC1, UNC13B, UNC45A, UNK, UPF2, UPF3B, URB1, URB2, URGCP, URI1, USO1, USP1, USP11, USP13, USP14, USP15, USP16, USP19, USP24, USP28, USP30, USP32, USP47, USP48, USP5, USP54, USP8, UTP20, UTRN, VANGL1, VANGL2, VARS1, VASP, VAV2, VBP1, VCL, VCP, VCPIP1, VEZT, VIM, VPS13A, VPS13D, VPS16, VPS18, VPS26A, VPS29, VPS33B, VPS35, VPS39, VPS41, VPS45, VPS50, VPS52, VRK2, WAC, WAPL, WARS1, WASF2, WASHC4, WASL, WBP11, WBP4, WDCP, WDFY3, WDHD1, WDR1, WDR11, WDR12, WDR33, WDR36, WDR37, WDR41, WDR44, WDR45, WDR47, WDR48, WDR55, WDR6, WDR62, WDR7, WDR70, WDR82, WDR83, WFS1, WIPF2, WIPI1, WIPI2, WIZ, WNK1, WNK2, WNK3, WRN, WRNIP1, WTAP, XAB2, XIAP, XPC, XPNPEP1, XPO5, XPOT, XRCC4, XRCC5, XRCC6, XRN1, YAP1, YEATS2, YIF1B, YJU2, YKT6, YLPM1, YTHDC2, YWHAE, YWHAH, YWHAZ, YY1AP1, ZBTB1, ZBTB10, ZBTB11, ZBTB2, ZBTB21, ZBTB33, ZBTB35, ZBTB40, ZBTB9, ZC3H11A, ZC3H14, ZC3H15, ZC3H4, ZC3H7A, ZC3H7B, ZC3HAV1, ZC3HC1, ZCCHC17, ZCCHC3, ZCCHC8, ZCCHC9, ZCRB1, ZDBF2, ZDHHC5, ZEB1, ZEB2, ZFAND6, ZFC3H1, ZFHX3, ZFHX4, ZFP91, ZFYVE16, ZFYVE19, ZFYVE9, ZGPAT, ZGRF1, ZHX1, ZHX2, ZHX3, ZKSCAN4, ZKSCAN8, ZMAT2, ZMYM1, ZMYM2, ZMYM3, ZMYM4, ZMYM6, ZMYND8, ZNF106, ZNF148, ZNF185, ZNF217, ZNF280C, ZNF281, ZNF318, ZNF326, ZNF346, ZNF362, ZNF451, ZNF462, ZNF507, ZNF516, ZNF536, ZNF592, ZNF598, ZNF608, ZNF609, ZNF638, ZNF687, ZNF689, ZNF711, ZNF829, ZNF830, ZPR1, ZRANB3, ZSCAN18, ZSCAN21, ZSWIM8, ZZEF1

Column: pr4c00308_si_004.xlsx-Automated_20mio_44min-Unnamed_1
Genes (1256): AACS, AAK1, AAMP, AAR2, ABCF2, ABL1, ABRAXAS2, ACBD3, ACIN1, ACTL6A, ADA, ADD1, ADD2, ADD3, ADNP, ADRM1, ADSL, AFDN, AFF4, AFTPH, AGFG1, AGGF1, AGO1, AGTPBP1, AHCTF1, AHCYL1, AHNAK, AHNAK2, AKAP1, AKAP12, AKAP13, AKAP17A, AKAP9, ALG13, ALMS1, ANK2, ANK3, ANKHD1, ANKRD17, ANKRD26, ANKRD28, ANKRD52, ANKS1A, ANLN, AP2A1, AP4E1, APAF1, APBB1, APC, ARCN1, ARFGAP1, ARFGAP3, ARFGEF1, ARFGEF3, ARFIP1, ARHGAP21, ARHGAP35, ARHGAP5, ARHGEF10, ARHGEF12, ARHGEF7, ARID1A, ARID1B, ARID2, ARID3A, ARID3B, ARID4B, ARL6IP6, ARPC4, ARPIN, ASCC1, ASH2L, ASPM, ATAD2B, ATAD3A, ATF7IP, ATG2B, ATP11C, ATP5F1D, ATRIP, ATRX, ATXN10, ATXN2L, AVEN, BABAM1, BACC1, BACH1, BAG1, BAG2, BAG3, BAG6, BAIAP2L1, BAP1, BAZ1B, BCAP31, BCAS2, BCL11A, BCLAF1, BCOR, BCORL1, BCR, BCS1L, BICD2, BIRC6, BLTP3A, BLTP3B, BOD1L1, BOLA2, BPTF, BRAP, BRCA1, BRCA2, BRCC3, BRD2, BRD4, BRD8, BRIP1, BSDC1, BTAF1, BUB1B, BUB3, C19orf53, C1orf52, CAAP1, CACTIN, CACYBP, CALD1, CALM1, CALML5, CAMK4, CAMSAP1, CAMSAP2, CAMSAP3, CAPZB, CARMIL1, CASP3, CAST, CASZ1, CBX1, CBX3, CCAR1, CCDC137, CCDC138, CCDC18, CCDC186, CCDC43, CCDC6, CCDC82, CCDC85C, CCDC88A, CCDC93, CCNK, CCNT1, CCP110, CCSER2, CCT8, CD2AP, CD2BP2, CDC23, CDC25C, CDC42BPB, CDC42EP1, CDC7, CDC73, CDCA2, CDK13, CDK5RAP2, CDK6, CDKN2AIP, CDS2, CDV3, CENPE, CENPF, CEP131, CEP135, CEP152, CEP170, CEP192, CEP250, CEP290, CEP350, CEP41, CEP43, CEP44, CEP55, CEP97, CFAP20, CFAP97, CFDP1, CGNL1, CHAMP1, CHCHD4, CHD3, CHD4, CHD6, CHD7, CHD8, CHERP, CHMP2B, CHMP4B, CHMP5, CHMP7, CHORDC1, CIAO1, CIAPIN1, CIC, CIP2A, CIZ1, CKAP5, CKM, CLCC1, CLINT1, CLIP1, CLMN, CLP1, CLPTM1, CLSPN, CNN2, CNOT1, CNOT10, CNOT12, CNOT7, CNOT9, CNTLN, COG7, COIL, COMMD4, COPB2, COPG2, COPRS, COPS2, COPS3, COPS4, COPS5, COPS7A, COPS7B, COPS8, CORO1B, CORO1C, CPAP, CPSF1, CPSF3, CPSF6, CRACD, CREBBP, CRYBG3, CSNK2B, CSPP1, CSTF2, CSTPP1, CTCF, CTNNA1, CTTN, CTTNBP2, CUX1, CWC27, CWF19L2, CXXC1, CYFIP1, DACH1, DAZAP1, DCAF5, DCDC2, DCP1A, DCP1B, DCTN2, DDB1, DDT, DDX10, DDX19A, DDX20, DDX42, DDX46, DDX49, DENND4C, DGCR8, DHPS, DHTKD1, DHX57, DIAPH3, DIDO1, DLAT, DLG1, DLG5, DMXL1, DNAAF10, DNAJB1, DNM1L, DNMBP, DOT1L, DPYSL4, DPYSL5, DR1, DSC1, DSG1, DST, DTL, DVL2, DVL3, DYNC1I2, DYNLL1, EAPP, ECD, EDC4, EDRF1, EEA1, EEF1B2, EEF1D, EEF2K, EFHD2, EGLN1, EHBP1, EHMT1, EHMT2, EIF2A, EIF2S1, EIF3A, EIF3C, EIF3G, EIF4B, EIF4E, EIF4E2, EIF4ENIF1, EIF4G1, EIF4G2, EIF4G3, EIF5, EIF6, ELF2, ELL, ELOA, ELOB, ELOC, ELP4, ELP5, ELP6, EML4, EMSY, ENAH, ENSA, ENTR1, EP300, EP400, EPB41, EPB41L2, EPB41L3, EPB41L5, EPC1, EPHA2, EPS15, EPS15L1, ERBIN, ERC1, ERCC5, ERCC6L, ERLIN1, ESS2, ESYT2, EWSR1, EXOC4, EXOSC7, EYA3, EZR, FABP5, FAM107B, FAM111B, FAM114A2, FAM120A, FAM135A, FAM50A, FAM76B, FANCI, FASN, FBXO7, FCHO2, FIGNL1, FIP1L1, FKBP15, FLNA, FLNB, FLOT2, FNBP4, FOXK1, FOXK2, FOXRED1, FUBP1, FUCA1, FYCO1, FYN, GAB1, GABPA, GAPVD1, GATAD2B, GCC2, GEMIN2, GEMIN4, GEMIN5, GEMIN6, GEMIN8, GEN1, GGA3, GIGYF2, GIT2, GLI3, GLMN, GOLGA2, GOLGA3, GOLGA4, GOLGB1, GPALPP1, GPATCH1, GPATCH11, GPATCH8, GPHN, GPN1, GPRIN1, GPS1, GRAMD1A, GRIPAP1, GSE1, GTF2A1, GTF2E1, GTF2F1, GTF2F2, GTF3C1, GTF3C6, HAUS3, HAUS6, HCFC1, HDAC2, HDAC5, HDGFL2, HECTD1, HELLS, HGS, HINT1, HIP1R, HIVEP1, HLTF, HMMR, HNRNPF, HNRNPM, HNRNPUL1, HOOK1, HRNR, HSPA12A, HSPA4, HSPA5, HSPA8, HSPA9, HTATSF1, HTRA2, HTT, IBTK, ICE1, ICE2, IDI1, IFIT5, IFT74, IGBP1, IGF2R, IKBKG, IMMT, IMPACT, INA, ING4, INO80B, INPP5F, INTS12, INTS4, INTS9, IQCB1, IRF2BP1, IRF2BP2, IRS2, IRS4, ISG20L2, ITPRID2, ITSN1, ITSN2, JMJD1C, JMY, JPT1, KATNB1, KCTD3, KDM1A, KDM3A, KDM3B, KDM6A, KEAP1, KIAA0753, KIAA1143, KIAA1671, KIDINS220, KIF11, KIF14, KIF15, KIF16B, KIF1C, KIF20A, KIF20B, KIF21A, KIF3B, KIF4A, KIF5B, KIF5C, KIF7, KIFC1, KLC1, KLC2, KLHL11, KMT2A, KMT2B, KMT2D, KNL1, KNTC1, KPNA1, KPNB1, KRT16, KRT6A, KRT6B, KRT76, KRT9, KTN1, L3MBTL2, L3MBTL3, LARP4B, LASP1, LATS1, LCOR, LENG8, LEO1, LETM1, LGALS3BP, LGALS7, LIG1, LIMA1, LIMCH1, LIMD1, LIMD2, LIN54, LMO7, LRBA, LRCH2, LRRFIP1, LRWD1, LSM12, LSM2, LSM3, LSM4, LSM6, LSM8, LTN1, LUZP1, LZTS2, MACF1, MACO1, MAD1L1, MAEA, MAGT1, MAP1A, MAP1B, MAP2K2, MAP3K21, MAP4, MAP4K4, MAP7D3, MAPRE1, MAPRE2, MARF1, MAST2, MASTL, MBD1, MBD3, MCM10, MCM6, MCRIP1, MDC1, ME1, MEAF6, MED1, MEF2D, METTL3, MFAP1, MGA, MIA3, MIB1, MICAL3, MICALL1, MIF, MINK1, MIS18A, MIS18BP1, MLH1, MNAT1, MON2, MORC3, MPHOSPH6, MPHOSPH9, MPRIP, MRE11, MRPL23, MRPS26, MRPS5, MRTFA, MRTFB, MSH3, MSI1, MSI2, MSN, MTA1, MTCL2, MTHFD2, MTIF2, MTMR6, MTNAP1, MTUS1, MYBL2, MYH10, MYH9, MYL6, MYL6B, MYO18A, MYO1B, MYO5A, MYO5C, MYO9A, MYO9B, MYSM1, N4BP1, N4BP2, NACC1, NASP, NAV1, NBEA, NBN, NBR1, NCAPD3, NCAPH, NCK1, NCOA2, NCOA6, NCOA7, NCOR1, NCOR2, NDC1, NDRG3, NECAP2, NEDD1, NEFL, NEK1, NELFA, NFIA, NFIC, NIN, NIPBL, NISCH, NKAPD1, NKIRAS2, NKTR, NLE1, NME2, NOL11, NOL8, NOP56, NOP58, NOSIP, NPM1, NR3C1, NRBF2, NRBP1, NRDE2, NSD1, NSFL1C, NSRP1, NT5DC2, NUCKS1, NUDC, NUDT21, NUDT5, NUFIP2, NUMA1, NUMB, NUMBL, NUP133, NUP214, NUP50, NUP54, NUP88, OBI1, OFD1, OGA, OPTN, ORC2, ORC3, OSBPL11, OSBPL3, OSBPL6, OTUD4, OXR1, OXSR1, PAAF1, PABPC1, PACS1, PACSIN2, PAF1, PAICS, PAIP2, PAK2, PALB2, PALM2AKAP2, PAPOLA, PARD3, PARG, PARVA, PASK, PATJ, PAXBP1, PAXIP1, PBDC1, PCBP1, PCF11, PCM1, PCNA, PCNP, PCNT, PCYT1A, PDCL, PDCL3, PDE12, PDLIM3, PDLIM5, PDZD8, PEAK1, PEX1, PEX14, PEX19, PFDN1, PFDN2, PFDN4, PHACTR4, PHAX, PHF10, PHF14, PHF3, PHKA1, PHKA2, PHLDB2, PHRF1, PIBF1, PIH1D1, PIK3C2A, PIK3R2, PIK3R4, PIKFYVE, PIP4K2C, PLAA, PLEKHA1, PLEKHA5, PLIN3, PLRG1, PLS1, PML, PMS1, PMS2, PNISR, PNN, POGZ, POLA2, POLE, POLH, POLR1C, POLR2A, POLR2H, POLR3B, POLR3D, POMP, POP7, PPAT, PPFIA1, PPFIBP1, PPIH, PPIL1, PPIL2, PPIL3, PPIL4, PPP1CA, PPP1R10, PPP1R12A, PPP1R13B, PPP1R9B, PPP3CA, PPP4R2, PPP4R3A, PPP6C, PPP6R1, PPP6R2, PPP6R3, PRCC, PRKACB, PRKCB, PRPF19, PRPF3, PRPF4, PRR14, PRR14L, PRRC1, PRRC2A, PRRC2B, PRRC2C, PRUNE1, PSMA1, PSMA2, PSMA3, PSMA4, PSMA5, PSMA6, PSMA7, PSMB1, PSMB2, PSMB3, PSMB4, PSMB5, PSMB6, PSMB7, PSMC1, PSMC2, PSMC3, PSMC4, PSMC5, PSMC6, PSMD1, PSMD10, PSMD2, PSMD3, PSMD4, PSMD7, PSME3, PSME3IP1, PSME4, PSMF1, PSMG1, PSMG2, PSMG3, PTPN12, PTPN13, PUF60, PUS7, PXN, QKI, QSER1, RAB11FIP1, RAB1A, RAB3GAP2, RAB5C, RABEP1, RABGAP1, RABGAP1L, RAD18, RAI14, RANBP2, RANBP3, RANGAP1, RAPGEF6, RAPH1, RARS1, RASA1, RASSF8, RB1CC1, RBBP4, RBBP5, RBBP6, RBBP7, RBM10, RBM12, RBM17, RBM19, RBM20, RBM25, RBM26, RBM7, RBM8A, RCOR1, RCOR3, RDX, RELCH, REPS1, RFC1, RFLNB, RFX1, RIF1, RIOK1, RIOK2, RNF113A, RNF2, RNF20, RNF213, RNF214, RNF220, RNF40, RNGTT, ROCK1, RPA3, RPAP1, RPAP2, RPAP3, RPL11, RPL14, RPL18, RPL27A, RPL30, RPRD2, RPS6, RPTOR, RRAGB, RRAGC, RRBP1, RREB1, RRM2B, RSBN1, RSF1, RTF1, RTF2, RTN3, RTN4, RUFY1, RUFY2, RUVBL2, SALL2, SAP130, SAP30BP, SART3, SATB1, SBF1, SBNO1, SCAF4, SCAF8, SCAPER, SCML2, SCRIB, SCYL2, SDE2, SDF4, SDHB, SEC13, SEC16A, SEC23B, SEC24B, SEC31A, SECISBP2, SEL1L, SENP1, SERPINA12, SET, SETD2, SETD3, SETDB1, SETX, SF3A1, SF3A2, SF3B2, SF3B4, SF3B5, SFSWAP, SGF29, SH3GL1, SH3KBP1, SH3PXD2B, SHC1, SHTN1, SIN3A, SIN3B, SIPA1L1, SIPA1L2, SIPA1L3, SIRT1, SKA2, SKA3, SKI, SKIC2, SKP1, SLC16A10, SLC29A1, SLC2A1, SLC4A1AP, SLC4A7, SLC6A15, SLK, SLMAP, SLU7, SMAD5, SMAP1, SMARCA4, SMARCAD1, SMARCAL1, SMARCC2, SMARCE1, SMC4, SMCR8, SMG7, SMG9, SMN1, SMU1, SNAP29, SNCA, SNRPA, SNRPB2, SNRPD2, SNRPE, SNRPF, SNX1, SNX17, SNX4, SNX5, SNX6, SORBS1, SP1, SPAG5, SPAG9, SPART, SPDL1, SPECC1, SPECC1L, SPEN, SPTAN1, SQSTM1, SREK1, SRP54, SRPK1, SRSF10, SRSF11, SRSF2, SSX2IP, STAM, STAM2, STEEP1, STK10, STK33, STK38, STK39, STK4, STMN1, STRAP, STRIP1, STRN, STRN3, STRN4, SUB1, SUGP1, SUGP2, SUMO1, SWAP70, SYAP1, SYMPK, SYNJ1, SYNJ2, SYNRG, TACC1, TACC2, TACC3, TADA3, TAF1, TAF12, TAF5, TAF6L, TAF7, TANC1, TANGO6, TASOR, TASOR2, TBC1D10B, TBC1D15, TBC1D22B, TBC1D2B, TBC1D31, TBC1D9B, TBCD, TBL1XR1, TCAF1, TCERG1, TCF20, TCF25, TENT4B, TET1, TEX9, TFDP1, TFIP11, TGS1, THOC2, TICRR, TIMM23, TIMM29, TIMMDC1, TJP1, TKT, TLE1, TLE3, TLN1, TMEM115, TMF1, TMOD3, TMPO, TNIP1, TNRC6A, TNRC6B, TNRC6C, TOR1AIP2, TOX4, TP53BP1, TP53BP2, TPD52, TPD52L2, TPM1, TPR, TRAF3, TRAPPC10, TRIM4, TRIM56, TRIO, TRIOBP, TRIP11, TRIP4, TRIR, TRPM7, TRPS1, TSC1, TSC2, TSG101, TSHZ3, TSR3, TSSC4, TTC1, TTC12, TTC28, TTF2, TTK, TUBA1C, TUBA4A, TUBA8, TUT4, TWF1, U2SURP, UBAP2, UBAP2L, UBE2I, UBE2O, UBE2S, UBE4B, UBLCP1, UBR4, UBR5, UFD1, UHRF2, UIMC1, UNC45A, URI1, USO1, USP14, USP15, USP16, USP19, USP24, USP42, USP47, USP54, USP8, UTRN, VANGL1, VCPIP1, VEZF1, VIM, VPS13A, VTA1, WAC, WAPL, WARS1, WASF2, WBP11, WBP4, WDCP, WDHD1, WDR12, WDR33, WDR44, WDR45, WDR6, WDR62, WDR70, WDR82, WDR83, WIPI2, WIZ, WNK1, WNK2, WNK3, WRN, WRNIP1, WTAP, XAB2, XIAP, XPO7, XRCC4, XRN1, XRN2, YEATS2, YLPM1, YTHDF1, YTHDF3, YWHAG, YWHAH, ZBTB21, ZBTB33, ZBTB9, ZC3H11A, ZC3H14, ZC3H4, ZC3H7A, ZCCHC3, ZCCHC8, ZCCHC9, ZDBF2, ZEB1, ZEB2, ZFC3H1, ZFHX4, ZFR, ZFYVE16, ZFYVE9, ZGPAT, ZHX3, ZKSCAN1, ZKSCAN8, ZMAT2, ZMYM2, ZMYM3, ZMYM4, ZMYND8, ZNF106, ZNF148, ZNF217, ZNF239, ZNF281, ZNF292, ZNF318, ZNF326, ZNF536, ZNF592, ZNF608, ZNF609, ZNF638, ZNF687, ZNF691, ZNF771, ZNF800, ZNHIT6, ZPR1
